Paper: PMC11616231
Gene lists read by software from the paper's tables and supplementary files (Rummagene). Names were converted to human gene symbols, whatever the organism studied; row order is not kept.

Column: 12864_2024_Article_11090.nxml-Table_6-Nearby_genes
Genes (8): ADGRE5, ELAVL1, NTM, LMAN2, LDAH, TLK2, CCND2, PIP5K1B
